Paper: PMC11514847
Source: Rummagene, which extracts columns of genes from supplementary tables. Genes are given as human symbols even where the study used another organism, and not in the table's order.

Column: qzae050.nxml-Table_1-Source
Genes (10): ALKBH3 ALKBH5 YTHDC1 VIRMA METTL14 WTAP METTL16 ZC3H13 PRRC2A YTHDC2

Column: qzae050.nxml-Table_2-Regulator
Genes (6): YTHDC1 WTAP ALKBH5 FTO PRRC2A YTHDC2

Column: qzae050.nxml-Table_3-Regulator
Genes (5): YTHDC1 YTHDC2 METTL3 VIRMA YTHDF2
